Paper: PMC6309595
Gene lists read by software from the paper's tables and supplementary files (Rummagene). Names were converted to human gene symbols, whatever the organism studied; row order is not kept.

Column: v1.xml-Table_4-Gene_Symbol
Genes (20): ZDHHC19, PRTN3, AZU1, CTSG, CST7, CD177, ATP9A, OLFM4, ELANE, CPNE5, LCN2, MPO, MMP8, HPGD, SLC1A3, ITGA7, ADCY3, DEFA4, LTF, MCEMP1
